Paper: PMC11481769
Source: Rummagene, which extracts columns of genes from supplementary tables. Genes are given as human symbols even where the study used another organism, and not in the table's order.

Column: 12903_2024_Article_4962.nxml-Table_3-Gene_Names
Genes (15): APOE, CCL5, CCR5, CD8A, CTLA4, CXCR4, FN1, ICAM1, IFNG, ITGAM, MMP9, STAT1, TGFB1, TNF, VCAM1
